Paper: PMC11324798
Gene lists read by software from the paper's tables and supplementary files (Rummagene). Names were converted to human gene symbols, whatever the organism studied; row order is not kept.

Column: 41420_2024_2131_MOESM2_ESM.xlsx-Table_S3_SenMayo_Overlap-Overlap_DEG_CD10_-Dox_vs_Dox_and_SenMayo_genes
Genes (50): IL1A, VEGFA, FGF1, IGFBP3, IGFBP6, AREG, PTGES, CSF2, C3, ANGPTL4, TNFRSF1B, LCP1, MMP14, SELPLG, FAS, PLAT, CD55, DKK1, VEGFC, IL32, CXCL16, SERPINE1, CXCL3, IL6, TNFRSF10C, MMP2, CSF1, ICAM1, JUN, CXCL1, IGFBP7, EGF, SPX, GDF15, PLAUR, TNFRSF11B, IGFBP4, TNF, CCL20, BMP2, CCL2, BMP6, MMP13, SERPINE2, HMGB1, PAPPA, IGFBP5, PLAU, SPP1, CXCL8

Column: 41420_2024_2131_MOESM2_ESM.xlsx-Table_S3_SenMayo_Overlap-Overlap_PDGFRb_Fib_DEG_Dox-_vs_Dox_and_SenMayo
Genes (46): TNFRSF1B, CXCL8, CCL5, CD55, SERPINE1, IGFBP7, ICAM1, JUN, ANGPTL4, TNFRSF11B, CXCL16, IGFBP4, DKK1, KITLG, PTGES, TNF, CXCL1, IL6, CSF1, FGF2, SELPLG, HMGB1, C3, SPP1, IGFBP6, PAPPA, CXCL3, MMP13, CCL20, FGF1, FAS, CCL2, AREG, IGFBP3, ETS2, VEGFC, BMP2, CSF2, IL1A, EDN1, CXCL12, IL32, BMP6, IGFBP5, IL15, GDF15
